Paper: PMC5802043
Gene lists read by software from the paper's tables and supplementary files (Rummagene). Names were converted to human gene symbols, whatever the organism studied; row order is not kept.

Column: or-39-03-0951.nxml--Unnamed_4
Caption: and downregulated circRNAs in line with the fold changes of the expression of circRNAs (**Table IV**)  Top 20 upregulated and downregulated circRNAs were chosen in line with the fold changes of the expression of circRNAsGeneSymbolALDH1A2METTL3PHF14ZMYM2SFXN5CAPRIN1DYMILKAPDOCK1CDC14BDLG1ZNF512NAGPAPOLR2J4ATRNL1RANBP1TNRC6CCERS5C16orf62EYA3
Genes (19): ANAPC7, ANKRD11, AOPEP, BMPR2, CDC14B, CSNK1G1, DUSP22, FAM13B, FBXO7, LIG1, METAP2, RERE, SMARCC1, TATDN3, TMEM230, TMEM245, UGGT2, UTP4, VIRMA

Column: or-39-03-0951.nxml--Unnamed_9
Genes (19): ALDH1A2, ATRNL1, CAPRIN1, CDC14B, CERS5, DLG1, DOCK1, DYM, EYA3, ILKAP, METTL3, NAGPA, PHF14, RANBP1, SFXN5, TNRC6C, VPS35L, ZMYM2, ZNF512
